Paper: PMC11426133
Source: Rummagene, which extracts columns of genes from supplementary tables. Genes are given as human symbols even where the study used another organism, and not in the table's order.

Column: mmc14.xlsx-Sheet1-Gene_name
Genes (6): SFRP4, FDPS, GDF10, ACTB, CYP24A1, CALCA
